Source: Rummagene, which extracts columns of genes from supplementary tables. Genes are given as human symbols even where the study used another organism, and not in the table's order.

Genes (28): ACOX1, ADIPOQ, CFTR, CGA, CLPP, COL5A1, FAAH, HNF1A, HNF4A, IKBKB, IL5, INSR, MLXIPL, MYC, NFE2L2, NR1I3, PPARGC1A, PTEN, RGS2, RICTOR, SENP1, SMARCB1, STAT5B, TCF3, TCF4, TCF7L2, TP53, WNT3A
Column: 41467_2023_42564_MOESM4_ESM.xlsx-sFigure_S2-Upstream_regulator
Caption: Source Data

Paper: PMC10593833
